Source: Rummagene, which extracts columns of genes from supplementary tables. Genes are given as human symbols even where the study used another organism, and not in the table's order.

Genes (7): ALDOB CALR ETFB GAPDH HINT1 YWHAE YWHAZ
Column: v1.xml-Table_1-Abbreviation1

Genes (12): ACAT1 ACTG1 ANXA5 ATP5F1A ATP5F1B FBP1 GCLM GOT2 GPX1 IDH2 MDH2 VDAC1
Column: v1.xml-Table_2-Abbreviation_1

Paper: PMC5081177
